Paper: PMC3575088
Gene lists read by software from the paper's tables and supplementary files (Rummagene). Names were converted to human gene symbols, whatever the organism studied; row order is not kept.

Column: v1.xml-Table_1-Prp19_CDC5_complex_Human
Genes (5): BCAS2 CDC5L CTNNBL1 CWC15 HSPA8
